Paper: PMC10888696
Gene lists read by software from the paper's tables and supplementary files (Rummagene). Names were converted to human gene symbols, whatever the organism studied; row order is not kept.

Column: ijms-25-02175.nxml-Table_1-Corresponding_Genes
Genes (23): OCA2 GABRB3 ATP10A ZBTB11 NME7 TMEM131 LRRC8C CEP63 LPP TP63 TTC39C TPRG1 SLCO2A1 DPT GABRG3 BIVM DTYMK HERC2 UBE3A RYK ATG4B GABRA5 SNED1
